Gene lists read by software from the paper's tables and supplementary files (Rummagene). Names were converted to human gene symbols, whatever the organism studied; row order is not kept.

Genes (7): IKBKG, IRF8, CYBB, IL12RB1, IL12B, GATA2, ISG15
Column: v1.xml-Table_1-Genetic_defect

Paper: PMC4779418
